Paper: PMC13720168
Source: Rummagene, which extracts columns of genes from supplementary tables. Genes are given as human symbols even where the study used another organism, and not in the table's order.

Column: 41419_2026_8958_MOESM1_ESM.docx-0-Antibody
Genes (10): ATP1A1 DVL1 LDHA LEF1 PDK1 PKM PSMD14 RUVBL1 TCF7L1 TCF7L2

Column: 41419_2026_8958_MOESM1_ESM.docx-2-Gene_or_Region
Genes (7): ENO1 HK2 LDHA PDK1 PKM PSMD14 SLC2A1
